Gene lists read by software from the paper's tables and supplementary files (Rummagene). Names were converted to human gene symbols, whatever the organism studied; row order is not kept.

Genes (9): ATM, ERCC1, ERCC3, ERCC5, XRCC1, XRCC2, XRCC3, XRCC4, XRCC5
Column: ijms-17-00839.nxml--Host_Gene
Caption: these SNPs in DNA repair genes, and how they play roles in radio(chemo)therapy response (**Table 1**)  Evidence for correlation of genetic variants with radio(chemo)therapy response in Non-Small Cell Lung Cancer (NSCLC)XRCC1XRCC2XRCC3XRCC4XRCC5ERCC1ERCC2/XPDERCC3ERCC5ATM

Paper: PMC4926373
